Source: Rummagene, which extracts columns of genes from supplementary tables. Genes are given as human symbols even where the study used another organism, and not in the table's order.

Genes (8): GAPDH, NR1H4, FGFR4, NR0B2, CYP8B1, FGF19, SLC10A2, CYP7A1
Column: 40168_2023_1709_MOESM1_ESM.docx-3-Gene_Name
Caption: group (Fig. 2b, c), and no increase in serum glucose and Lee’s index (Figure S**1**)  Additional file 1: Figure S1. FMT from dyslipidemic donors (FMT-dd) can’t induce dyslipidemia in rats. But FMT-dd combining with high-fat diet (HD) disrupted lipid homeostasis and altered gut microbiota in rats. Figure S2. FMT-dd disrupted lipid homeostasis in mice independently, and HD increased the symptoms. Figure S3. Antibiotic pretreatment aggravated the FMT-dd induced dyslipidemia and affect the colonization of human gut microbiota in mice. Figure S4. FMT caused abnormal lipid metabolic pathways in mice. Figure S5. FMT-dd induced dyslipidemia under HD by regulating bile acid synthesis via the hepatic FXR-SHP axis under normal diet and bile acid absorption via the intestine FXR-FGF19 axis under high-fat diet. Table S1. The composition of normal diet and high-fat diet. Table S2. Donors’ information in this study. Table S3. Bile acid retention times, precursor and collision energy used in UPLC-MS/MS methodology. Table S4. Primer sequences used for qPCR

Paper: PMC10675972
